Paper: PMC2570516
Gene lists read by software from the paper's tables and supplementary files (Rummagene). Names were converted to human gene symbols, whatever the organism studied; row order is not kept.

Column: 6604565a.nxml--Unnamed_0
Caption: to −2.92, respectively. The 70 most highly up- and downregulated genes, are shown in **Table 2**  Differentially expressed genes in NE vs non-NE tumour cellsUpregulatedSCG3SCG2DDCBAALCNEF3C8orf13BEX1RAPGEF5PLXNA2MGC17299PRDX2M160DNAJC12MAOAFAM46AFNDC5CLDN4CACNA1HITGA10HLA-DOACNTN1NR0B2TAGLN3PEG10EGLN3MBPABCC6SFMBT2C9orf150HIPK2C17orf28C3orf14LIMD1HPNMDS010MS4A1NAPBPBX1APG4AARHGAP26GAB2AQP3MGC4645PTP4A3TP53I11C14orf132SC5DLCENTB5ARHGAP5KIAA0924C6orf1SGTBNNTBRPF3TBC1D16IRF2BP2DKFZp434H2226CALM1C6orf209ZCCHC3IRS2RGS18SCFD1TCEAL8SEC23BMECP2DownregulatedMMESTAT3MEOX1TMEPAIRAB32KLF2ZNF354ALOC255104S100A10DCBLD2HSPC016USP4GSTP1AKAP12MGC7036ZFAMOTL2LMO2CETN2RUNX1HRASLS3APEHERBB2YAP1CD9TNNI2FBLN1S100A8LOC91614CTSLPRPS2TMSB10TPM2SH3KBP1FOSL1ODC1MRLC2LOC57228CD164CAMK1RPA3VIL2IFRD2NLGN2CD59ZBTB4TXNRD1MAT2BBMP1HRB2APPBP1CTNNA1COMMD6MAP4PSMD12PLP2GPX1SYPLPICALMPTPN12PSMA5ST13SR140PAWREGR3HNRPH1GLTSCR2PCNAPSMB3EMR3
Genes (127): ABCC6 ACAP3 ADGRE3 AKAP12 AMOTL2 APEH AQP3 ARHGAP26 ARHGAP5 ATG4A BAALC BEX1 BMP1 BRPF3 C14orf132 CACNA1H CALM1 CAMK1 CD163L1 CD164 CD59 CD9 CEP15 CETN2 CLDN4 CNTN1 COMMD6 CREBZF CTNNA1 CTSL DCBLD2 DDC DNAJC12 EGLN3 EGR3 ERBB2 EZR FAM167A FBLN1 FNDC5 FOSL1 GAB2 GPX1 GSTP1 HID1 HIPK2 HLA-DOA HNRNPH1 HPN IFRD2 IRF2BP2 IRS2 ITGA10 KLF2 KRR1 LIMD1 LMBRD1 LMO2 LURAP1L MAOA MAP4 MAT2B MBP MECP2 MEOX1 MME MS4A1 NAE1 NAPB NEFM NLGN2 NNT NOP53 NR0B2 ODC1 PAWR PBX1 PCNA PEG10 PICALM PLAAT3 PLP2 PLXNA2 PMEPA1 POGLUT1 PRDX2 PRPS2 PSMA5 PSMB3 PSMD12 PTP4A3 PTPN12 RAB32 RAPGEF5 RGS18 RPA3 RUNX1 S100A10 S100A8 SC5D SCFD1 SCG2 SCG3 SEC23B SFMBT2 SGTB SH3KBP1 SMIM29 ST13 STAT3 SYPL1 TAGLN3 TBC1D16 TCEAL8 TENT5A TMA7 TMSB10 TNNI2 TP53I11 TPM2 TXNRD1 U2SURP USP4 YAP1 ZBTB4 ZCCHC3 ZNF354A

Column: 6604565x1.xls-Sheet1-GENE_SYMBOL
Caption: Click here for additional data file
Genes (128): ACAP3 ADGRE3 AKAP12 AMOTL2 APEH AQP3 ARHGAP5 ATG4A BAALC BCL2L1 BEX1 BMP1 C14orf132 CACNA1H CALM1 CAMK1 CD163L1 CD164 CD59 CD9 CEP15 CETN2 CLDN10 CLDN4 CNTN1 COMMD6 CREBZF CTNNA1 CTSL DCBLD2 DDC DEPDC7 DNAJC12 EGLN3 EGR3 ERBB2 EZR FAM167A FBLN1 FNDC5 FOSL1 GAB2 GPX1 GSTP1 HID1 HIPK2 HLA-DOA HNRNPH1 HPN IFRD2 IRF2BP2 IRS2 ITGA10 KLF2 KRR1 LIMD1 LMBRD1 LMO2 LURAP1L MAOA MAP4 MAT2B MBP MECP2 MEOX1 MME MS4A1 NAE1 NEFM NLGN2 NNT NOP53 NR0B2 NRN1 ODC1 PAWR PBX1 PCNA PEG10 PICALM PLAAT3 PLP2 PLXNA2 PMEPA1 POGLUT1 PRDX2 PRPS2 PSMA5 PSMB3 PSMD12 PTP4A3 PTPN12 RAB32 RAPGEF5 RGS18 RPA3 RPL17 RUNX1 S100A10 S100A8 SC5D SCFD1 SCG2 SCG3 SEC23B SFMBT2 SGTB SH3KBP1 ST13 STAT3 SYPL1 TAGLN3 TBC1D16 TMA7 TMCO4 TMSB10 TNNI2 TP53I11 TPM2 TXNRD1 U2SURP USP4 VDAC2 YAP1 ZBTB4 ZCCHC3 ZNF354A ZNF510
